Paper: PMC9713473 (part 2 of 5)
Source: Rummagene, which extracts columns of genes from supplementary tables. Genes are given as human symbols even where the study used another organism, and not in the table's order.

Column: LSA-2022-01633_TableS2.xlsx-SCOvsSPG-Table_S2_List_of_DEGs_between_Sertoli_cell-only_phenotype_vs_spermatogonial_arrest_groups
Genes (1540): A2ML1, ABCC12, ABCC3, ABCG4, ABLIM3, ACAN, ACHE, ACLY, ACOXL, ACTL8, ACTN2, ADA, ADAD1, ADAD2, ADAM11, ADAM18, ADAM19, ADAM22, ADAMTS20, ADAMTS3, ADAMTS6, ADAMTSL2, ADAP1, ADARB1, ADCY1, ADGRA1, ADGRB3, ADGRE5, ADGRF1, ADGRG3, ADGRG5, ADH1B, ADH1C, ADORA1, ADORA2B, ADRA1B, AFAP1L1, AGBL5, AGMO, AGTPBP1, AHNAK2, AK5, AK8, ALDH1A2, ALDH1B1, ALOX15, ALOXE3, ALPL, ALS2CL, AMH, ANGPTL6, ANHX, ANKRD18A, ANKRD18B, ANKRD20A1, ANKRD30A, ANKRD30B, ANKRD33B, ANLN, ANO1, ANO2, ANOS1, ANPEP, ANXA13, ANXA8L1, AP1M2, APLN, APLP1, AQP5, AREG, ARHGAP21, ARHGAP36, ARHGAP44, ARHGAP9, ARHGDIG, ARHGEF16, ARHGEF26, ARHGEF33, ARL13A, ARL4C, ARL4D, ARMC3, ARMH4, ASAP2, ASB2, ASF1B, ASIC1, ASPHD2, ASPM, ASPNAT, ASTN1, ASXL3, ATOH8, ATP2A1, ATP2A3, ATP2B2, ATP6V1E2, AXDND1, AXIN2, B2M, B3GALT5, B3GAT2, BACH2, BAG3, BAHCC1, BAIAP2, BAIAP2L1, BARHL2, BARX1, BASP1, BATF2, BBC3, BCL11B, BCL6B, BEND4, BEND7, BFSP1, BHLHE22, BIN2, BLACAT1, BMP6, BMPER, BNC1, BPIFB3, BPIFB4, BRCA2, BRICD5, BRS3, BRSK2, BTBD18, BTG4, BUB1, C13orf46, C16orf96, C18orf54, C18orf63, C19orf38, C19orf84, C1QA, C1QB, C1QC, C1QTNF9B, C1orf146, C1orf21, C22orf15, C2CD4C, C2orf78, C3, C3orf52, C4A, C4B, C4orf51, C5orf47, C5orf58, C7orf57, C9orf40, CA7, CABLES1, CABP1, CACNA1B, CACNA1C, CACNA1H, CACNA2D2, CACNG4, CADM3, CALN1, CALR3, CAMSAP3, CAPG, CAPN14, CARD9, CARMIL2, CASKIN1, CASP1, CASP7, CASQ2, CBFA2T3, CBL, CBLC, CBX2, CCDC102A, CCDC117, CCDC138, CCDC152, CCDC160, CCDC172, CCDC177, CCDC178, CCDC18, CCDC183, CCDC28B, CCDC33, CCDC63, CCDC68, CCDC7, CCDC73, CCDC80, CCDC85A, CCDC88C, CCL2, CCNA1, CCNA2, CCNB2, CCND1, CCNE2, CCNO, CCR1, CCR10, CCR7, CD19, CD200R1, CD68, CD8A, CDC20, CDC25A, CDC45, CDC6, CDCA2, CDCA4, CDCA5, CDCA8, CDH26, CDH4, CDK1, CDK5R1, CDK6, CDKL2, CDKN1C, CDKN2B, CDKN2C, CDX1, CECR2, CEMIP, CENPE, CENPM, CENPU, CENPV, CENPVL3, CENPW, CEP162, CEP170B, CEP85, CES1, CFAP210, CFAP299, CFAP46, CFAP47, CFAP57, CFAP61, CFAP65, CFAP97D2, CFB, CFI, CGN, CHD5, CHDH, CHL1, CHN1, CHPF, CHRDL2, CHRNA3, CHRNA4, CHST15, CILP2, CIMAP1B, CIMAP2, CIMIP2A, CIMIP6, CKAP2L, CKM, CKS2, CLCN4, CLDN5, CLEC10A, CLEC18A, CLEC18B, CLEC4C, CLXN, CMKLR2, CNNM1, CNR1, CNTFR, CNTNAP4, COL18A1, COL20A1, COL22A1, COL23A1, COL24A1, COL25A1, COL26A1, COL6A5, COL6A6, COL8A2, COL9A3, COLEC11, COLQ, CORO1C, CORO2A, COX7B2, COX8C, CPA2, CPAP, CPEB1, CPLX1, CPN1, CPNE5, CPT1B, CR1, CRACD, CRIP1, CRIP2, CRMP1, CRYBG1, CSAG1, CSAG3, CSF3, CSMD1, CSRP2, CT45A1, CT45A10, CT45A3, CT45A5, CT45A9, CT47A10, CT47A11, CT47A6, CT47B1, CT47C1, CTAG1A, CTAG2, CTAGE15, CTAGE6, CTCFL, CTHRC1, CTLA4, CTNNA3, CTNND2, CTRB1, CTSV, CTTNBP2, CUX2, CXCL5, CXCL9, CXorf49, CXorf58, CYB5R2, CYFIP2, CYP26B1, CYP27B1, CYP4F22, CYYR1, DACH1, DAZ1, DAZ2, DAZ3, DAZ4, DBI, DBX2, DCAF4L1, DCAF4L2, DCDC1, DDIAS, DDIT4L, DDX25, DDX4, DDX43, DDX53, DENND1C, DERL3, DES, DGAT2, DHRS2, DIPK2B, DISP3, DKK3, DKKL1, DLGAP2, DLGAP5, DLL3, DLX5, DLX6, DMRT3, DMRTB1, DMRTC2, DNAAF11, DNAAF3, DNAAF8, DNAH10, DNAH3, DNAH5, DNAH8, DNAI1, DND1, DOCK11, DOK2, DOK3, DOK5, DPEP3, DPP6, DPPA2, DPYSL4, DRC12, DRC2, DRC7, DRP2, DSP, DTL, DUSP15, DUSP22, DUSP4, DUSP5, DUSP9, DYNC2I2, DYRK3, E2F7, EBF3, ECE2, ECM1, EDIL3, EFCAB13, EFCAB5, EFEMP1, EFNA1, EGFL7, EGR4, ELAVL2, ELAVL3, ELAVL4, ELFN1, ELFN2, ELK3, EME1, EMP3, EMX1, EN1, ENTPD8, EOMES, EPHA3, EPHA6, EPHA8, EPOP, ERCC6L, ERG, ERICH3, ESPN, ESR1, ESX1, ETV7, EVPLL, EYA2, EYA4, EZH2, F13B, FA2H, FAIM2, FAM131C, FAM156B, FAM162B, FAM217A, FAM228A, FAM3B, FAM43A, FAM53A, FAM81A, FAM89A, FAM9A, FANCE, FBLN1, FBN2, FBXL16, FBXO2, FBXO47, FBXW10B, FCGR3A, FDPS, FERMT3, FEZF1, FGFR3, FHIP1A, FIGNL2, FKBP4, FKBP6, FLT4, FMN1, FMN2, FMR1NB, FOXA1, FOXA3, FOXC2, FOXF1, FOXG1, FOXJ1, FOXL2, FOXP2, FOXP3, FOXR1, FRAS1, FRAT1, FRZB, FSD1, FSHR, FTCD, FTHL17, FTL, FZD7, FZD8, GAB4, GABRA3, GABRA6, GABRE, GABRR1, GAD1, GAD2, GAGE1, GAGE12C, GAGE12F, GAGE12H, GAGE13, GAGE2A, GALNT12, GALNT8, GATA5, GBP1, GBP5, GBX1, GCNT2, GDF10, GDNF, GET1-SH3BGR, GFPT2, GFRA1, GFRA2, GFRA3, GIMAP4, GINS2, GJA3, GJB2, GK2, GLB1L2, GLI3, GLIS1, GML, GNAZ, GOLGA6L22, GOLGA7B, GPAT2, GPC5, GPC6, GPHA2, GPR146, GPR153, GPR160, GPR26, GPR35, GPR37, GPR39, GPR61, GPRIN2, GRB10, GRID2IP, GRIK2, GRIK4, GRIK5, GRIN3B, GRIP1, GRK1, GRM4, GSC2, GSTM1, GTF2A1L, GTSE1, GTSF1, GUCY1B1, GYG2, GZMK, GZMM, H1-1, H1-5, H1-6, H2AB2, H2AC1, H2AC14, H2AC17, H2AC4, H2BC1, H2BC14, H2BC17, H2BC3, H2BC6, H2BC7, H3-4, H3C1, H3C14, H3C2, H3C3, H3C6, H3C8, H4C12, H4C13, H4C14, H4C3, H4C4, HASPIN, HAUS4, HCN1, HCN2, HCN3, HCN4, HDGFL1, HES6, HEY1, HHAT, HHEX, HIC1, HIP1R, HLA-F, HMGA1, HMGB3, HMGCS1, HMGCS2, HMGN5, HMMR, HMX1, HNF1B, HORMAD1, HOXA3, HOXB3, HOXB4, HOXB5, HOXB8, HOXB9, HOXC11, HOXC13, HOXC4, HOXC5, HOXC6, HOXC8, HOXC9, HOXD1, HPSE2, HROB, HS3ST4, HSD17B1, HSD17B14, HSF5, HSPB1, HTR1B, HTR1E, HTR4, HTR7, HYDIN, ICAM1, ID2, IDI1, IER5L, IFI30, IFIT2, IFITM1, IFITM3, IFNA2, IGBP1C, IGF2BP1, IGF2BP2, IGFBPL1, IGLON5, IGSF1, IGSF10, IGSF9B, IL12A, IL13RA2, IL17RA, IL17RB, IL21R, IL32, IL33, IL4I1, IMPA2, INA, INCA1, INSIG1, INSM1, INSM2, INSRR, IQCH, IQCJ-SCHIP1, IQGAP3, IQSEC3, IRF8, IRX2, IRX5, IRX6, ISL1, ISL2, ITGA8, ITGB2, ITGB7, ITPR3, JPH1, JPH3, JUP, KASH5, KATNAL1, KBTBD11, KBTBD13, KCNA3, KCNA6, KCNAB1, KCND2, KCNG1, KCNG2, KCNK1, KCNK13, KCNN2, KCNQ2, KCNU1, KCNV2, KCTD13, KCTD15, KCTD16, KDF1, KHDRBS2, KIAA0319, KIAA1549, KIAA1549L, KIF15, KIF18A, KIF20A, KIF20B, KIF21B, KIF24, KIF25, KIF26A, KIF26B, KIF2C, KIF3C, KIF4A, KIFC1, KIRREL2, KLF11, KLF12, KLF14, KLF5, KLHL1, KLHL13, KLHL14, KLHL17, KLHL32, KLK15, KLRC3, KLRG2, KPNA2, KRABD1, KRT25, KRT7, KRTDAP, LAMA1, LBR, LEF1, LGALS9C, LGR6, LHFPL3, LHFPL4, LHX2, LHX8, LIN28B, LIN7A, LIN9, LINGO4, LIPG, LMNB1, LMO2, LMX1A, LOC101059915, LOC112694756, LOC122394732, LOC124901872, LOC124902392, LOC128706666, LPAR5, LRATD1, LRCH2, LRP8, LRRC15, LRRC32, LRRC37A2, LRRC37A3, LRRC38, LRRC3B, LRRC4, LRRC46, LRRC73, LRRC75A, LRRN1, LRRN2, LSM6, LUM, LUZP4, LY6E, LY6H, LY6K, LYNX1, LYPD4, M1AP, MAB21L3, MAFA, MAGEA1, MAGEA11, MAGEA12, MAGEA2, MAGEA2B, MAGEA3, MAGEA4, MAGEA6, MAGEA8, MAGEA9B, MAGEB16, MAGEB2, MAGEB6, MAGEC1, MAGEC2, MAGI3, MAJIN, MAP2, MAP3K19, MAP7D2, MAPK10, MAPK15, MARCHF10, MARCHF11, MARCO, MAT1A, MATN4, MBOAT2, MCAM, MCC, MCTP2, MCUB, MDFI, MDGA2, MEI4, MEIOSIN, MELTF, MEP1A, MEX3A, MFHAS1, MFSD2A, MGAM, MGAT5, MGAT5B, MKI67, MLLT1, MLXIPL, MMD2, MMP15, MMP28, MMP9, MND1, MORC1, MPC1L, MPP2, MROH2A, MSI1, MST1R, MT3, MTMR7, MTUS2, MUC1, MUC16, MUC19, MUC2, MUC22, MUC3A, MUC5AC, MUC6, MVD, MYBL1, MYCT1, MYH7, MYH8, MYL4, MYL6B, MYO10, MYO18B, MYO1A, MYO1E, MYO1H, MYO3A, MYO7B, MYOM1, N4BP3, NAA11, NALF1, NALF2, NANOS2, NANOS3, NCAN, NCAPD3, NCAPG, NCAPH, NCF1, NCF2, NCS1, NECAB2, NELL1, NETO1, NEU4, NFASC, NHERF1, NHLH2, NKAIN2, NKD1, NKD2, NKX2-4, NKX2-8, NKX6-2, NLGN1, NLRC4, NLRP4, NLRP5, NLRP7, NLRP9, NMU, NMUR2, NNAT, NOBOX, NOG, NOL4, NOS1, NOS2, NOTUM, NPB, NPNT, NR1D1, NR2F1, NRAP, NRARP, NRGN, NRTN, NSG2, NT5DC4, NTN1, NTRK1, NTRK3, NUAK1, NUF2, NUP210L, NUP62CL, NUTM1, NWD2, NXF2B, NXPH4, NYNRIN, NYX, OAS2, ODAD3, OIP5, OLFM3, OLIG1, OMP, ONECUT2, OOEP, OOSP2, OPCML, OPN5, OR10D3, OR2A7, OR2J3, OR4F15, OR4M1, OR52A5, OR52E6, OR8D4, OR8G1, OR8G3, OTC, OTUD1, OVCH1, OVOL1, OXTR, PADI3, PAFAH1B3, PAGE1, PAGE2, PAGE2B, PAGE5, PAH, PALM3, PALS2, PAQR4, PAQR9, PARP12, PASD1, PAX2, PAX6, PAX7, PBK, PBX1, PC, PCBP3, PCDH10, PCDH15, PCDHA1, PCDHAC2, PCOLCE2, PCSK2, PCSK9, PDE1C, PDE2A, PDLIM1, PDLIM3, PDPN, PEDS1-UBE2V1, PERM1, PFKFB4, PGAP1, PGPEP1L, PHF24, PHOX2A, PHYHIPL, PIK3CG, PIK3R3, PIM1, PITPNM3, PITX1, PITX2, PIWIL1, PIWIL4, PKIA, PKMYT1, PKN3, PLA2G2C, PLAG1, PLB1, PLCD4, PLCH1, PLCXD2, PLEKHG4B, PLEKHH1, PLIN1, PLPP4, PLPPR1, PLPPR3, PLPPR5, PLXNC1, PMAIP1, PMEL, PNCK, PNLDC1, PNMA3, PNMA5, PNPLA3, POTED, POTEE, POTEF, POTEJ, POU2F2, POU3F1, POU3F2, POU3F3, PPARG, PPARGC1A, PPARGC1B, PPFIA4, PPM1E, PPM1J, PPP1R14C, PPP1R1A, PPP1R36, PPP1R3A, PPP4R3C, PRDM13, PRDM14, PRDM6, PRDM9, PRELP, PREX1, PRF1, PRIMA1, PRKCQ, PRODH, PROK2, PROSER2, PRR20G, PRR23E, PRR35, PRRG3, PRRX2, PRSS12, PRSS21, PSAT1, PSD4, PSMB9, PTF1A, PTGIS, PTP4A3, PTPN5, PTPRN, PTPRS, PTPRT, PURG, QPRT, RAB41, RACGAP1, RAD21L1, RAD51, RAD51B, RAD54L, RAMP2, RARB, RARG, RARRES1, RASD2, RASGEF1A, RASGEF1C, RASGRF1, RASSF3, RBBP8, RBFOX3, RBM24, RBM44, RBM46, RBMXL2, RBMXL3, RBMY1A1, RBMY1E, RBMY1F, RBPMS2, REC114, REG3G, RELL2, RELN, REN, RET, RFPL3, RFPL4A, RFPL4B, RFX6, RGPD3, RGS7, RHBDL3, RHCE, RHOQ, RHOXF1, RHOXF2B, RIBC2, RIMS1, RIPK4, RLN2, RLN3, RMI2, RNF113B, RNF17, RNF182, RNF39, RNF43, ROBO2, ROR2, RORC, RPL10L, RPL3L, RRAD, RSAD2, RSPO2, RUMY1, RUMY2, RUNDC3B, RUNX3, RWDD2A, RXFP1, S100A8, S100A9, S1PR1, SACK1D, SACK1H, SAGE1, SALL1, SALL3, SAMD11, SAMD5, SATB1, SAXO3, SCARA5, SCEL, SCN11A, SCN2A, SCRT1, SCX, SDC1, SDC2, SDK1, SDR16C5, SEC14L4, SECTM1, SEL1L2, SELENOM, SELPLG, SEMA3A, SEMA3F, SEMA6A, SEMA6C, SEPTIN14, SEPTIN3, SERINC4, SERPINA3, SERPINB10, SEZ6L, SGCG, SH2B2, SH2D2A, SH2D5, SH3BGRL3, SH3RF3, SH3TC2, SHB, SHC3, SHISAL1, SHROOM3, SIGLECL1, SIM1, SIRPA, SIX1, SKA3, SLAIN2, SLAMF1, SLC13A4, SLC16A1, SLC16A8, SLC1A6, SLC22A23, SLC22A31, SLC24A3, SLC25A31, SLC27A3, SLC2A7, SLC30A3, SLC35F3, SLC37A1, SLC38A11, SLC38A8, SLC39A12, SLC39A8, SLC44A2, SLC4A10, SLC4A11, SLC4A4, SLC4A9, SLC5A7, SLC5A8, SLC5A9, SLC6A12, SLC6A17, SLC6A2, SLC9A2, SLCO1B3, SLCO4A1, SLCO4C1, SLCO6A1, SLIT3, SMC1B, SNAP91, SNCAIP, SOD3, SOHLH1, SORCS1, SORCS3, SOWAHD, SOX1, SOX17, SOX3, SOX30, SP8, SPAAR, SPATA31D1, SPDYE6, SPEF1, SPESP1, SPHK1, SPINDOC, SPINK2, SPINT1, SPMIP4, SPMIP9, SPO11, SPOCK1, SPRN, SPRY4, SPTBN5, SPX, SPZ1, SQLE, SRPX, SRSF12, SSX1, SSX2, SSX3, SSX4, ST6GAL2, ST8SIA2, ST8SIA3, STAB2, STC1, STEAP1, STEAP1B, STIMATE, STIMATE-MUSTN1, STK31, STK32B, STKLD1, SUSD2, SUSD5, SVEP1, SVOPL, SYCE2, SYCP2, SYNGR3, SYNM, SYPL2, SYT10, SYT16, TAF1L, TAF5, TBC1D10C, TBC1D3, TBX1, TBX18, TBX20, TBX21, TBX22, TCF15, TCF24, TCF3, TCF7, TCHH, TCL1A, TCL1B, TCN2, TCP11, TCP11X2, TDRD1, TDRD12, TDRD15, TDRD5, TDRD6, TDRD7, TDRD9, TDRKH, TEAD4, TEC, TEK, TENM3, TENT5B, TERT, TESK2, TEX101, TEX13B, TEX13C, TEX14, TEX15, TEX19, TEX28, TF, TFAP2A, TFAP2B, TFAP2C, TFCP2L1, TFDP3, TFEC, TGFB2, TGIF2LX, TGIF2LY, TGM2, THBS2, THNSL2, THSD7B, THY1, TICRR, TIFA, TIGD3, TIGIT, TKTL1, TKTL2, TLDC2, TLE1, TLE7, TLX2, TMCC2, TMEM121B, TMEM130, TMEM131L, TMEM132A, TMEM132D, TMEM132E, TMEM140, TMEM151B, TMEM176A, TMEM176B, TMEM179, TMEM200C, TMEM202, TMEM26, TMEM271, TMEM272, TMEM52, TMEM74, TMIE, TMPRSS11F, TMPRSS2, TMPRSS9, TMSB15A, TMSB4Y, TNC, TNFAIP2, TNFRSF1B, TNFRSF8, TNFSF9, TNK1, TNNT1, TOP1MT, TOP2A, TOPAZ1, TOX, TOX2, TP53I11, TP53TG3, TP53TG3F, TPST2, TPTE, TRAF3, TRIM29, TRIM36, TRIM43, TRIM55, TRIM60, TRIM71, TRIM74, TRPC3, TRPV3, TRPV5, TSPAN12, TSPY1, TSPY10, TSPY2, TSPY3, TSPY4, TSPY9, TSPYL6, TTC23L, TTC29, TTC39C, TTC6, TTK, TTYH1, TUBA3C, TUBA3D, TUBA3E, TUBAL3, TULP2, TULP3, TVP23A, TYMP, TYMS, TYRP1, UBD, UBE2C, UBE2L6, UBE2T, UBE2U, UCHL1, UCP2, UGT3A2, ULBP1, ULBP3, UMODL1, UNC13A, UNC5A, UNC5CL, UNC5D, USH2A, USP43, USP6, UTF1, VASH1, VAT1L, VAX1, VCX, VCX2, VCX3A, VCX3B, VCY, VGLL2, VIPR1, VIPR2, VOPP1, VSTM2A, VSTM2L, VWA3B, WASF3, WDHD1, WDR47, WDR87, WEE1, WIPF1, WNT10B, WNT3, WNT4, XAGE1A, XK, YBX2, ZAN, ZAP70, ZBTB7C, ZCWPW1, ZDHHC11, ZDHHC11B, ZFR2, ZIC1, ZIC2, ZIC3, ZIC5, ZMYND12, ZNF217, ZNF232, ZNF354A, ZNF385C, ZNF467, ZNF473, ZNF479, ZNF488, ZNF503, ZNF521, ZNF534, ZNF541, ZNF710, ZNF711, ZNF722, ZNF732, ZNF804A, ZNF892, ZPBP2, ZSCAN5B

Column: LSA-2022-01633_TableS2.xlsx-SCOvsSPG-Unnamed_1
Genes (1536): A2ML1, ABCC12, ABCC3, ABCG4, ABLIM3, ACAN, ACHE, ACLY, ACOXL, ACTL8, ACTN2, ADA, ADAD1, ADAD2, ADAM11, ADAM18, ADAM19, ADAM22, ADAMTS20, ADAMTS3, ADAMTS6, ADAMTSL2, ADAP1, ADARB1, ADCY1, ADGRA1, ADGRB3, ADGRE5, ADGRF1, ADGRG3, ADGRG5, ADH1B, ADH1C, ADORA1, ADORA2B, ADRA1B, AFAP1L1, AGBL5, AGMO, AGTPBP1, AHNAK2, AK5, AK8, ALDH1A2, ALDH1B1, ALOX15, ALOXE3, ALPL, ALS2CL, AMH, ANGPTL6, ANHX, ANKRD18A, ANKRD18B, ANKRD20A1, ANKRD30A, ANKRD30B, ANKRD33B, ANLN, ANO1, ANO2, ANOS1, ANPEP, ANXA13, ANXA8L1, AP1M2, APLN, APLP1, AQP5, AREG, ARHGAP21, ARHGAP36, ARHGAP44, ARHGAP9, ARHGDIG, ARHGEF16, ARHGEF26, ARHGEF33, ARL13A, ARL4C, ARL4D, ARMC3, ARMH4, ASAP2, ASB2, ASF1B, ASIC1, ASPHD2, ASPM, ASPNAT, ASTN1, ASXL3, ATOH8, ATP2A1, ATP2A3, ATP2B2, ATP6V1E2, AXDND1, AXIN2, B2M, B3GALT5, B3GAT2, BACH2, BAG3, BAHCC1, BAIAP2, BAIAP2L1, BARHL2, BARX1, BASP1, BATF2, BBC3, BCL11B, BCL6B, BEND4, BEND7, BFSP1, BHLHE22, BIN2, BLACAT1, BMP6, BMPER, BNC1, BPIFB3, BPIFB4, BRCA2, BRICD5, BRS3, BRSK2, BTBD18, BTG4, BUB1, C13orf46, C16orf96, C18orf54, C18orf63, C19orf38, C19orf84, C1QA, C1QB, C1QC, C1QTNF9B, C1orf146, C1orf21, C22orf15, C2CD4C, C2orf78, C3, C3orf52, C4A, C4B, C4orf51, C5orf47, C5orf58, C7orf57, C9orf40, CA7, CABLES1, CABP1, CACNA1B, CACNA1C, CACNA1H, CACNA2D2, CACNG4, CADM3, CALN1, CALR3, CAMSAP3, CAPG, CAPN14, CARD9, CARMIL2, CASKIN1, CASP1, CASP7, CASQ2, CBFA2T3, CBL, CBLC, CBX2, CCDC102A, CCDC117, CCDC138, CCDC152, CCDC160, CCDC172, CCDC177, CCDC178, CCDC18, CCDC183, CCDC28B, CCDC33, CCDC63, CCDC68, CCDC7, CCDC73, CCDC80, CCDC85A, CCDC88C, CCDC92B, CCL2, CCNA1, CCNA2, CCNB2, CCND1, CCNE2, CCNO, CCR1, CCR10, CCR7, CD19, CD200R1, CD68, CD8A, CDC20, CDC25A, CDC45, CDC6, CDCA2, CDCA4, CDCA5, CDCA8, CDH26, CDH4, CDK1, CDK5R1, CDK6, CDKL2, CDKN1C, CDKN2B, CDKN2C, CDX1, CECR2, CEMIP, CENPE, CENPM, CENPU, CENPV, CENPVL3, CENPW, CEP162, CEP170B, CEP85, CES1, CFAP210, CFAP299, CFAP46, CFAP47, CFAP57, CFAP61, CFAP65, CFAP97D2, CFB, CFI, CGN, CHD5, CHDH, CHL1, CHN1, CHPF, CHRDL2, CHRNA3, CHRNA4, CHST15, CILP2, CIMAP1B, CIMAP2, CIMIP2A, CIMIP6, CKAP2L, CKM, CKS2, CLCN4, CLDN5, CLEC10A, CLEC18A, CLEC18B, CLEC4C, CLXN, CMKLR2, CNNM1, CNR1, CNTFR, CNTNAP4, COL18A1, COL20A1, COL22A1, COL23A1, COL24A1, COL25A1, COL26A1, COL6A5, COL6A6, COL8A2, COL9A3, COLEC11, COLQ, CORO1C, CORO2A, COX7B2, COX8C, CPA2, CPAP, CPEB1, CPLX1, CPN1, CPNE5, CPT1B, CR1, CRACD, CRIP1, CRIP2, CRMP1, CRYBG1, CSAG1, CSAG3, CSF3, CSMD1, CSRP2, CT45A1, CT45A10, CT45A3, CT45A5, CT45A9, CT47A10, CT47A11, CT47A6, CT47B1, CTAG1A, CTAG2, CTAGE15, CTAGE6, CTCFL, CTHRC1, CTLA4, CTNNA3, CTNND2, CTRB1, CTSV, CTTNBP2, CUX2, CXCL5, CXCL9, CXorf49, CXorf58, CYB5R2, CYFIP2, CYP26B1, CYP27B1, CYP4F22, CYYR1, DACH1, DAZ1, DAZ2, DAZ3, DAZ4, DBI, DBX2, DCAF4L1, DCAF4L2, DCDC1, DDIAS, DDIT4L, DDX25, DDX4, DDX43, DDX53, DENND1C, DERL3, DES, DGAT2, DHRS2, DIPK2B, DISP3, DKK3, DKKL1, DLGAP2, DLGAP5, DLL3, DLX5, DLX6, DMRT3, DMRTB1, DMRTC2, DNAAF11, DNAAF3, DNAAF8, DNAH10, DNAH3, DNAH5, DNAH8, DNAI1, DND1, DOCK11, DOK2, DOK3, DOK5, DPEP3, DPP6, DPPA2, DPYSL4, DRC12, DRC2, DRC7, DRP2, DSP, DTL, DUSP15, DUSP22, DUSP4, DUSP5, DUSP9, DYNC2I2, DYRK3, E2F7, EBF3, ECE2, ECM1, EDIL3, EFCAB13, EFCAB5, EFEMP1, EFNA1, EGFL7, EGR4, ELAVL2, ELAVL3, ELAVL4, ELFN1, ELFN2, ELK3, EME1, EMP3, EMX1, EN1, ENTPD8, EOMES, EPHA3, EPHA6, EPHA8, EPOP, ERCC6L, ERG, ERICH3, ESPN, ESR1, ESX1, ETV7, EVPLL, EYA2, EYA4, EZH2, F13B, FA2H, FAIM2, FAM131C, FAM156B, FAM162B, FAM217A, FAM228A, FAM3B, FAM43A, FAM53A, FAM81A, FAM89A, FAM9A, FANCE, FBLN1, FBN2, FBXL16, FBXO2, FBXO47, FBXW10B, FCGR3A, FDPS, FERMT3, FEZF1, FGFR3, FHIP1A, FIGNL2, FKBP4, FKBP6, FLT4, FMN1, FMN2, FMR1NB, FOXA1, FOXA3, FOXC2, FOXF1, FOXG1, FOXJ1, FOXL2, FOXP2, FOXP3, FOXR1, FRAS1, FRAT1, FRZB, FSD1, FSHR, FTCD, FTHL17, FTL, FZD7, FZD8, GAB4, GABRA3, GABRA6, GABRE, GABRR1, GAD1, GAD2, GAGE1, GAGE12C, GAGE12F, GAGE12H, GAGE13, GAGE2A, GALNT12, GALNT8, GATA5, GBP1, GBP5, GBX1, GCNT2, GDF10, GDNF, GET1-SH3BGR, GFPT2, GFRA1, GFRA2, GFRA3, GIMAP4, GINS2, GJA3, GJB2, GK2, GLB1L2, GLI3, GLIS1, GML, GNAZ, GOLGA6L22, GOLGA7B, GPAT2, GPC5, GPC6, GPHA2, GPR146, GPR153, GPR160, GPR26, GPR35, GPR37, GPR39, GPR61, GPRIN2, GRB10, GRID2IP, GRIK2, GRIK4, GRIK5, GRIN3B, GRIP1, GRK1, GRM4, GSC2, GSTM1, GTF2A1L, GTSE1, GTSF1, GUCY1B1, GYG2, GZMK, GZMM, H1-1, H1-5, H1-6, H2AB2, H2AC1, H2AC14, H2AC17, H2AC4, H2BC1, H2BC14, H2BC17, H2BC3, H2BC6, H2BC7, H3-4, H3C1, H3C14, H3C2, H3C3, H3C6, H3C8, H4C12, H4C13, H4C14, H4C3, H4C4, HASPIN, HAUS4, HCN1, HCN2, HCN3, HCN4, HDGFL1, HES6, HEY1, HFE, HHAT, HHEX, HIC1, HIP1R, HLA-F, HMGA1, HMGB3, HMGCS1, HMGCS2, HMGN5, HMMR, HMX1, HNF1B, HORMAD1, HOXA3, HOXB3, HOXB4, HOXB5, HOXB8, HOXB9, HOXC11, HOXC13, HOXC4, HOXC5, HOXC6, HOXC8, HOXC9, HOXD1, HPSE2, HROB, HS3ST4, HSD17B1, HSD17B14, HSF5, HSPB1, HTR1B, HTR1E, HTR4, HTR7, HYDIN, ICAM1, ID2, IDI1, IER5L, IFI30, IFIT2, IFITM1, IFITM3, IFNA2, IGBP1C, IGF2BP1, IGF2BP2, IGFBPL1, IGLON5, IGSF1, IGSF10, IGSF9B, IL12A, IL13RA2, IL17RA, IL17RB, IL21R, IL32, IL33, IL4I1, IMPA2, INA, INCA1, INSIG1, INSM1, INSM2, INSRR, IQCH, IQCJ-SCHIP1, IQGAP3, IQSEC3, IRF8, IRX2, IRX5, IRX6, ISL1, ISL2, ITGA8, ITGB2, ITGB7, ITPR3, JPH1, JPH3, JUP, KASH5, KATNAL1, KBTBD11, KBTBD13, KCNA3, KCNA6, KCNAB1, KCND2, KCNG1, KCNG2, KCNK1, KCNK13, KCNN2, KCNQ2, KCNU1, KCNV2, KCTD13, KCTD15, KCTD16, KDF1, KHDRBS2, KIAA0319, KIAA1549, KIAA1549L, KIF15, KIF18A, KIF20A, KIF20B, KIF21B, KIF24, KIF25, KIF26A, KIF26B, KIF2C, KIF3C, KIF4A, KIFC1, KIRREL2, KLF11, KLF12, KLF14, KLF5, KLHL1, KLHL13, KLHL14, KLHL17, KLHL32, KLK15, KLRC3, KLRG2, KPNA2, KRABD1, KRT25, KRT7, KRTDAP, LAMA1, LBR, LEF1, LGALS9C, LGR6, LHFPL3, LHFPL4, LHX2, LHX8, LIN28B, LIN7A, LIN9, LINGO4, LIPG, LMNB1, LMO2, LMX1A, LPAR5, LRATD1, LRCH2, LRP8, LRRC15, LRRC32, LRRC37A2, LRRC37A3, LRRC38, LRRC3B, LRRC4, LRRC46, LRRC73, LRRC75A, LRRN1, LRRN2, LSM6, LUM, LUZP4, LY6E, LY6H, LY6K, LYNX1, LYPD4, M1AP, MAB21L3, MAFA, MAGEA1, MAGEA11, MAGEA12, MAGEA2, MAGEA2B, MAGEA3, MAGEA4, MAGEA6, MAGEA8, MAGEA9B, MAGEB16, MAGEB2, MAGEB6, MAGEC1, MAGEC2, MAGI3, MAJIN, MAP2, MAP3K19, MAP7D2, MAPK10, MAPK15, MARCHF10, MARCHF11, MARCO, MAT1A, MATN4, MBOAT2, MCAM, MCC, MCTP2, MCUB, MDFI, MDGA2, MEI4, MEIOSIN, MELTF, MEP1A, MEX3A, MFHAS1, MFSD2A, MGAM, MGAT5, MGAT5B, MKI67, MLLT1, MLXIPL, MMD2, MMP15, MMP28, MMP9, MND1, MORC1, MPC1L, MPP2, MROH2A, MSANTD3-TMEFF1, MSI1, MST1R, MT3, MTMR7, MTUS2, MUC1, MUC16, MUC19, MUC2, MUC22, MUC3A, MUC5AC, MUC6, MVD, MYBL1, MYCT1, MYH7, MYH8, MYL4, MYL6B, MYO10, MYO18B, MYO1A, MYO1E, MYO1H, MYO3A, MYO7B, MYOM1, N4BP3, NAA11, NALF1, NALF2, NANOS2, NANOS3, NCAN, NCAPD3, NCAPG, NCAPH, NCF1, NCF2, NCS1, NECAB2, NELL1, NETO1, NEU4, NFASC, NHERF1, NHLH2, NKAIN2, NKD1, NKD2, NKX2-4, NKX2-8, NKX6-2, NLGN1, NLRC4, NLRP4, NLRP5, NLRP7, NLRP9, NMU, NMUR2, NNAT, NOBOX, NOG, NOL4, NOS1, NOS2, NOTUM, NPB, NPNT, NR1D1, NR2F1, NRAP, NRARP, NRGN, NRTN, NSG2, NT5DC4, NTN1, NTRK1, NTRK3, NUAK1, NUF2, NUP210L, NUP62CL, NUTM1, NWD2, NXF2B, NXPH4, NYNRIN, NYX, OAS2, ODAD3, OIP5, OLFM3, OLIG1, OMP, ONECUT2, OOEP, OOSP2, OPCML, OPN5, OR10D3, OR2A7, OR2J3, OR4F15, OR4M1, OR52A5, OR52E6, OR8D4, OR8G1, OR8G3, OTC, OTUD1, OVCH1, OVOL1, OXTR, PADI3, PAFAH1B3, PAGE1, PAGE2, PAGE2B, PAGE5, PAH, PALM3, PAQR4, PAQR9, PARP12, PASD1, PAX2, PAX6, PAX7, PBK, PBX1, PC, PCBP3, PCDH10, PCDH15, PCDHA1, PCDHAC2, PCOLCE2, PCSK2, PCSK9, PDE11A, PDE1C, PDE2A, PDLIM1, PDLIM3, PDPN, PEDS1-UBE2V1, PERM1, PFKFB4, PGAP1, PGPEP1L, PHF24, PHOX2A, PHYHIPL, PIK3CG, PIK3R3, PIM1, PITPNM3, PITX1, PITX2, PIWIL1, PIWIL4, PKIA, PKMYT1, PKN3, PLA2G2C, PLAG1, PLB1, PLCD4, PLCH1, PLCXD2, PLEKHG4B, PLEKHH1, PLIN1, PLPP4, PLPPR1, PLPPR3, PLPPR5, PLXNC1, PMAIP1, PMEL, PNCK, PNLDC1, PNMA3, PNMA5, PNPLA3, POTED, POTEE, POTEF, POTEJ, POU2F2, POU3F1, POU3F2, POU3F3, PPARG, PPARGC1A, PPARGC1B, PPFIA4, PPM1E, PPM1J, PPP1R14C, PPP1R1A, PPP1R36, PPP1R3A, PPP4R3C, PRDM13, PRDM14, PRDM6, PRDM9, PRELP, PREX1, PRF1, PRIMA1, PRKCQ, PRODH, PROK2, PROSER2, PRR20G, PRR23E, PRR35, PRRG3, PRRX2, PRSS12, PRSS21, PSAT1, PSD4, PSMB9, PTF1A, PTGIS, PTP4A3, PTPN5, PTPRN, PTPRS, PTPRT, PURG, QPRT, RAB41, RACGAP1, RAD21L1, RAD51, RAD51B, RAD54L, RAMP2, RARB, RARG, RARRES1, RASD2, RASGEF1A, RASGEF1C, RASGRF1, RASSF3, RBBP8, RBFOX3, RBM24, RBM44, RBM46, RBMXL2, RBMXL3, RBMY1A1, RBMY1E, RBMY1F, RBPMS2, REC114, REG3G, RELL2, RELN, REN, RET, RFPL3, RFPL4A, RFPL4B, RFX6, RGPD3, RGS7, RHBDL3, RHCE, RHOQ, RHOXF1, RHOXF2B, RIBC2, RIMS1, RIPK4, RLN2, RLN3, RMI2, RNF113B, RNF17, RNF182, RNF39, RNF43, ROBO2, ROR2, RORC, RPL10L, RPL3L, RRAD, RSAD2, RSPO2, RUMY1, RUMY2, RUNDC3B, RUNX3, RWDD2A, RXFP1, S100A8, S100A9, S1PR1, SACK1D, SACK1H, SAGE1, SALL1, SALL3, SAMD11, SAMD5, SATB1, SCARA5, SCEL, SCN11A, SCN2A, SCRT1, SCX, SDC1, SDC2, SDK1, SDR16C5, SEC14L4, SECTM1, SEL1L2, SELENOM, SELPLG, SEMA3A, SEMA3F, SEMA6A, SEMA6C, SEPTIN14, SEPTIN3, SERINC4, SERPINA3, SERPINB10, SEZ6L, SGCG, SH2B2, SH2D2A, SH2D5, SH3BGRL3, SH3RF3, SH3TC2, SHB, SHC3, SHISAL1, SHROOM3, SIGLECL1, SIM1, SIRPA, SIX1, SKA3, SLAIN2, SLAMF1, SLC13A4, SLC16A1, SLC16A8, SLC1A6, SLC22A23, SLC22A31, SLC24A3, SLC25A31, SLC27A3, SLC2A7, SLC30A3, SLC35F3, SLC37A1, SLC38A11, SLC38A8, SLC39A12, SLC39A8, SLC44A2, SLC4A10, SLC4A11, SLC4A4, SLC4A9, SLC5A7, SLC5A8, SLC5A9, SLC6A12, SLC6A17, SLC6A2, SLC9A2, SLCO1B3, SLCO4A1, SLCO4C1, SLCO6A1, SLIT3, SMC1B, SNAP91, SNCAIP, SOD3, SOHLH1, SORCS1, SORCS3, SOWAHD, SOX1, SOX17, SOX3, SOX30, SP8, SPAAR, SPATA31D1, SPATS1, SPDYE6, SPEF1, SPESP1, SPHK1, SPINDOC, SPINK2, SPINT1, SPMIP4, SPMIP9, SPO11, SPOCK1, SPRN, SPRY4, SPTBN5, SPX, SPZ1, SQLE, SRPX, SRSF12, SSX1, SSX2, SSX3, SSX4, ST6GAL2, ST8SIA2, ST8SIA3, STAB2, STC1, STEAP1, STEAP1B, STIMATE, STIMATE-MUSTN1, STK31, STK32B, STKLD1, SUSD2, SUSD5, SVEP1, SVOPL, SYCE2, SYCP2, SYNGR3, SYNM, SYPL2, SYT10, SYT16, TAF1L, TAF5, TBC1D10C, TBC1D3, TBX1, TBX18, TBX20, TBX21, TBX22, TCEAL6, TCF15, TCF24, TCF3, TCF7, TCHH, TCL1A, TCL1B, TCN2, TCP11, TCP11X2, TDRD1, TDRD12, TDRD15, TDRD5, TDRD6, TDRD7, TDRD9, TDRKH, TEAD4, TEC, TEK, TENM3, TENT5B, TERT, TESK2, TEX101, TEX13B, TEX13C, TEX14, TEX15, TEX19, TEX28, TF, TFAP2A, TFAP2B, TFAP2C, TFCP2L1, TFDP3, TFEC, TGFB2, TGIF2LX, TGIF2LY, TGM2, THBS2, THNSL2, THSD7B, THY1, TICRR, TIFA, TIGD3, TIGIT, TKTL1, TKTL2, TLDC2, TLE1, TLE7, TLX2, TMCC2, TMEM121B, TMEM130, TMEM131L, TMEM132A, TMEM132D, TMEM132E, TMEM140, TMEM151B, TMEM176A, TMEM176B, TMEM179, TMEM200C, TMEM202, TMEM26, TMEM271, TMEM272, TMEM52, TMEM74, TMIE, TMPRSS11F, TMPRSS2, TMPRSS9, TMSB15A, TMSB4Y, TNC, TNFAIP2, TNFRSF1B, TNFRSF8, TNFSF9, TNK1, TNNT1, TOP1MT, TOP2A, TOPAZ1, TOX, TOX2, TP53I11, TP53TG3, TP53TG3F, TPST2, TPTE, TRAF3, TRIM29, TRIM36, TRIM43, TRIM55, TRIM60, TRIM71, TRIM74, TRPC3, TRPV3, TRPV5, TSPAN12, TSPY1, TSPY10, TSPY2, TSPY3, TSPY4, TSPY9, TSPYL6, TTC23L, TTC29, TTC39C, TTC6, TTK, TTYH1, TUBA3C, TUBA3D, TUBA3E, TUBAL3, TULP2, TULP3, TVP23A, TYMP, TYMS, TYRP1, UBD, UBE2C, UBE2L6, UBE2T, UBE2U, UCHL1, UCP2, UGT3A2, ULBP1, ULBP3, UMODL1, UNC13A, UNC5A, UNC5CL, UNC5D, USH2A, USP43, USP6, UTF1, VASH1, VAT1L, VAX1, VCX, VCX2, VCX3A, VCX3B, VCY, VGLL2, VIPR1, VIPR2, VOPP1, VSTM2A, VSTM2L, VWA3B, WASF3, WDHD1, WDR47, WDR87, WEE1, WIPF1, WNT10B, WNT3, WNT4, XAGE1A, XK, YBX2, ZAN, ZAP70, ZBTB7C, ZCWPW1, ZDHHC11, ZDHHC11B, ZFR2, ZIC1, ZIC2, ZIC3, ZIC5, ZMYND12, ZNF217, ZNF232, ZNF354A, ZNF385C, ZNF467, ZNF473, ZNF479, ZNF488, ZNF503, ZNF521, ZNF534, ZNF541, ZNF710, ZNF711, ZNF722, ZNF732, ZNF804A, ZPBP2, ZSCAN5B
